Paper: PMC5262539
Gene lists read by software from the paper's tables and supplementary files (Rummagene). Names were converted to human gene symbols, whatever the organism studied; row order is not kept.

Column: v1.xml-Table_II-AM
Genes (38): C1QA, CES1, ARV1, ALDH1A1, ALAS1, ANOS1, CEACAM21, CACNA1D, AMN, FABP4, ITGB8, GPA33, ECSCR, CLDN7, FHL1, ARHGEF28, EPB41L1, DEFB1, RETREG1, GATA3, ACP5, FBXO10, DNAAF4, CPE, ACACB, HACD1, GCHFR, DDO, HPGD, CD5L, INHBA, EPHX1, ALDH3A2, FMNL2, CORO2A, C2, CAMP, ACO1

Column: v1.xml-Table_II-CD14
Genes (34): TPPP, TFCP2L1, SPARC, SERPING1, MDH1, RMDN3, MME, MOGAT1, PROS1, SLC47A1, S100A13, WDR49, RND3, PAX8, LSAMP, STON1, RDH10, TRHDE, MLPH, SLC19A3, SEPTIN4, SPOCD1, KCNA3, ME3, PHLDA3, SCD, MYO6, PLAAT3, KLHL29, TLCD2, PTGR1, LGALS3BP, SCCPDH, PNPLA3

Column: v1.xml-Table_II-BDCA1_CD14
Genes (15): SRCIN1, HOPX, SULF1, KIR2DL2, ZNF662, LARGE1, FOXRED2, RHOC, PRL, ZNF595, DPP4, SFTPB, NR2F2, MYLK, TBX3
